Gene lists read by software from the paper's tables and supplementary files (Rummagene). Names were converted to human gene symbols, whatever the organism studied; row order is not kept.

Genes (8): ID1 ID2 ID3 PMEPA1 SERPINE1 SKIL SMAD6 SMAD7
Column: ktrn-09-02-1373890.nxml--GENE
Caption: the response to TGF-β and BMP stimulation, we categorized the genes into four groups (**Table 1**)  Genes and TGF-β and BMP responsesSERPINE1PMEPA1SKILSMAD7SMAD6ID1ID2ID3

Paper: PMC5834223
